Source: Rummagene, which extracts columns of genes from supplementary tables. Genes are given as human symbols even where the study used another organism, and not in the table's order.

Genes (6): GNA14 GNAI3 GNA13 GNA12 GNAZ GNAO1
Column: biomedicines-08-00603.nxml--Equivalent_Human_Gα
Caption: All yeast strains used in this study are summarized in **Table 2**  List of yeast strains usedGPA1 (yeast)GNAQ, GNA11GNA15, GNA16GNA12GNA13GNA14GNAOGNAI1, GNAI2, GNAT1, GNAT2, GNAT3GNAI3GNAZGNAS, GNAL

Paper: PMC7764039
